Paper: PMC13503954
Gene lists read by software from the paper's tables and supplementary files (Rummagene). Names were converted to human gene symbols, whatever the organism studied; row order is not kept.

Column: 41467_2026_75833_MOESM10_ESM.xlsx-Figure_5d-Unnamed_22
Genes (159): AARD ACKR3 ADAMTS17 ADAMTS7 ADAMTS9 AIM2 AKR1C1 ALOX5AP ANAPC15 ANKRD34A ANKRD35 ANPEP ANXA8 ANXA8L1 ARSL ATG10 ATOH8 AUNIP BATF C5 CCDC121 CCNE2 CD8A CFAP410 CH25H CMKLR1 CMKLR2 CMTM1 CPNE7 CRISPLD2 CSF3 CSPG5 CXCL16 DBH DDTL DENND2A DHRS11 DIXDC1 DRC10 DSEL EDN2 ENOX1 EPHA4 ERAP2 ESCO2 F8A3 FA2H FABP3 FAM222A FAS FOLR1 FOXO3B GAB3 GAREM1 GAS7 GATA3 GDPD3 GK5 GNAI1 GP1BA HARBI1 HES7 HLA-DMB HRNR IGFBPL1 INCA1 IP6K3 KLF17 KRT6A LDB3 LEFTY1 LNX1 LRRC75A MAP3K8 MCC MDFI MICAL3 MICOS10 MMS22L MT1A MTARC1 MUC5AC NBPF1 NBPF20 NEDD9 NEK8 NHSL1 NNAT NPR3 OLAH ORM1 ORM2 PBX4 PCBD2 PCBP3 PCDHB8 PCSK1N PGC PI3 PIERCE2 PIK3AP1 PLCD4 PLIN4 PLPP4 POLR1G PPP1R14D PRDM11 PUS10 QTMAN RAD51C RBFA RBM47 RCSD1 SCN9A SENP8 SERPINA5 SETD9 SGPP2 SLC25A45 SLC46A1 SNED1 ST3GAL5 STAT5A STX11 SUSD5 SYBU TAPBPL TCAF2 TFAP2A TFCP2L1 THRB THTPA TIAM2 TIPE3 TLR2 TLR4 TMEM182 TMEM255B TMEM81 TMEM86A TMPPE TNFRSF1B TRIM62 TRIML2 TRPV1 TYW1B UBE2D4 VDR WFDC2 WNK3 ZEB2 ZNF407 ZNF552 ZNF649 ZNF75A ZNF771 ZNF778 ZNF836 ZNF880

Column: 41467_2026_75833_MOESM10_ESM.xlsx-Figure_5h-Unnamed_2
Genes (888): A1BG ABCA13 ABI1 ABI2 ABL1 ACAA1 ACLY ACP3 ACTB ACTG1 ACTR10 ACTR1B ACTR2 ACTR3 ADA2 ADAM10 ADAM8 ADGRE5 ADGRG3 AGA AGER AGL AGPAT2 AHCYL1 AHSG AIM2 ALAD ALDH3B1 ALDOA ALDOC ALOX5 AMPD3 ANO6 ANPEP ANXA2 AP1M1 AP2A2 APAF1 APEH APOB APP APRT ARG1 ARHGAP45 ARHGAP9 ARL8A ARMC8 ARPC1A ARPC1B ARPC2 ARPC3 ARPC4 ARPC5 ARSA ARSB ART1 ASAH1 ATAD3B ATF1 ATF2 ATG12 ATG5 ATG7 ATOX1 ATP11A ATP11B ATP6AP2 ATP6V0A1 ATP6V0A2 ATP6V0A4 ATP6V0B ATP6V0C ATP6V0D1 ATP6V0D2 ATP6V0E1 ATP6V0E2 ATP6V1A ATP6V1B1 ATP6V1B2 ATP6V1C1 ATP6V1C2 ATP6V1D ATP6V1E1 ATP6V1E2 ATP6V1F ATP6V1G1 ATP6V1G2 ATP6V1G3 ATP6V1H ATP7A ATP8A1 ATP8B4 AZU1 B2M B4GALT1 BAIAP2 BCL10 BCL2 BCL2L1 BIN2 BIRC2 BIRC3 BPI BPIFB2 BRI3 BRK1 BST1 BST2 BTK BTRC C1R C1S C1orf35 C2 C3 C3AR1 C4A C4B C4BPA C4BPB C5 C5AR1 C5AR2 C6 C6orf120 C7 C8G C9 CAB39 CALM1 CALML5 CAMP CAND1 CANT1 CAP1 CAPN1 CAPZA1 CAPZA2 CARD11 CARD9 CASP1 CASP10 CASP2 CASP4 CASP8 CASP9 CAT CCL17 CCL22 CCR2 CCT2 CCT8 CD14 CD177 CD180 CD247 CD300A CD300LB CD33 CD36 CD4 CD44 CD46 CD47 CD53 CD55 CD58 CD59 CD63 CD68 CD81 CDA CDC34 CDC42 CDC50A CDK13 CEACAM1 CEACAM6 CEP290 CFB CFD CFH CFHR1 CFHR3 CFHR4 CFI CFL1 CFP CGAS CHGA CHI3L1 CHRNB4 CHUK CKAP4 CLEC5A CLU CMTM6 CNN2 CNPY3 COLEC10 COLEC11 COMMD3 COMMD9 COPB1 COTL1 CPB2 CPN2 CPNE1 CPNE3 CPPED1 CR2 CRACR2A CRCP CREB1 CREBBP CREG1 CRISP3 CRISPLD2 CRK CSNK2B CST3 CSTB CTNNB1 CTSA CTSB CTSC CTSD CTSH CTSK CTSL CTSS CTSV CTSZ CUL1 CXCL1 CYB5R3 CYBA CYBB CYFIP1 CYFIP2 CYLD CYSTM1 DBNL DDOST DDX3X DDX41 DEFB1 DEFB108B DEGS1 DERA DGAT1 DHX36 DHX58 DHX9 DIAPH1 DNAJC13 DNAJC3 DNAJC5 DNASE1L1 DNM1 DNM2 DNM3 DOCK1 DOCK2 DOK3 DPP7 DSC1 DSG1 DSN1 DSP DTX4 DUSP3 DUSP4 DUSP6 DUSP7 DYNC1H1 DYNC1LI1 DYNLL1 DYNLT1 ECSIT EEA1 EEF1A1 EEF2 ELANE ELK1 ELMO2 ENPP4 EP300 EPX ERP44 F2 FABP5 FADD FAF2 FBXW11 FCER1G FCGR1A FCGR2A FCGR3A FCGR3B FCN3 FGA FGB FGG FGL2 FGR FLG2 FOLR3 FOS FPR1 FPR2 FRK FRMPD3 FTH1 FTL FUCA1 FUCA2 FYN GAA GAB2 GALNS GCA GDI2 GGH GHDC GLA GLB1 GLIPR1 GM2A GMFG GNLY GNS GOLGA7 GPI GPR84 GRAP2 GRB2 GRN GSDMD GSN GSTP1 GUSB GYG1 GZMM HEBP2 HERC5 HEXB HGSNAT HK3 HMGB1 HMOX2 HP HPSE HRAS HRNR HSP90AA1 HSP90AB1 HSP90B1 HSPA1A HSPA1B HSPA6 HSPA8 HUWE1 HVCN1 ICAM2 ICAM3 IDH1 IFI16 IFIH1 IGF2R IKBKB IKBKE IKBKG IL1B ILF2 IMPDH1 IMPDH2 IQGAP1 IQGAP2 IRAG2 IRAK1 IRAK2 IRAK3 IRAK4 IRF1 IRF2 IRF3 IRF7 ISG15 IST1 ITCH ITGAL ITGAM ITGAV ITGAX ITGB2 ITK ITLN1 ITPR1 ITPR2 ITPR3 JUN JUP KCMF1 KCNAB2 KLRC2 KLRD1 KLRK1 KPNB1 KRAS KRT1 LAIR1 LAMP1 LAMP2 LAMTOR1 LAMTOR2 LAMTOR3 LAT LAT2 LBP LCK LCN2 LEAP2 LGALS3 LGMN LILRB3 LIMK1 LPCAT1 LRG1 LRRC7 LRRFIP1 LTA4H LTF LY96 LYN LYZ MAGT1 MALT1 MAN2B1 MANBA MAP2K1 MAP2K3 MAP2K4 MAP2K6 MAP2K7 MAP3K1 MAP3K14 MAP3K7 MAP3K8 MAPK1 MAPK10 MAPK11 MAPK12 MAPK13 MAPK14 MAPK3 MAPK7 MAPK8 MAPK9 MAPKAPK2 MAPKAPK3 MASP1 MASP2 MAVS MBL2 MCEMP1 MEF2A MEF2C MEFV MGAM MGST1 MIF MLEC MME MMP25 MMP9 MOSPD2 MPO MRE11 MUC1 MUC12 MUC13 MUC16 MUC20 MUC3A MUC4 MUC5AC MUC5B MUC6 MVP MYD88 MYH2 MYH9 MYO10 MYO1C MYO5A MYO9B NAPRT NBEAL2 NCF1 NCF2 NCF4 NCK1 NCKAP1 NCKAP1L NCKIPSD NCSTN NDUFC2 NEU1 NF2 NFAM1 NFASC NFATC1 NFATC2 NFATC3 NFKB1 NFKB2 NFKBIA NFKBIB NHLRC3 NIT2 NKIRAS1 NKIRAS2 NLRC3 NLRC4 NLRC5 NLRP1 NLRP3 NLRX1 NME2 NOD1 NOD2 NOS2 NOS3 NPC2 NRAS OLFM4 ORM1 ORM2 ORMDL3 OSCAR OSTF1 OTUD5 P2RX1 P2RX7 PA2G4 PADI2 PAFAH1B2 PAK1 PAK2 PAK3 PANX1 PCBP2 PDAP1 PDPK1 PDXK PDZD11 PELI1 PELI2 PELI3 PFKL PGAM1 PGLYRP1 PGM1 PGM2 PGRMC1 PI3 PIGR PIK3C3 PIK3CA PIK3CB PIK3R1 PIK3R2 PIK3R4 PIN1 PKM PKP1 PLA2G2A PLA2G6 PLAC8 PLAU PLAUR PLCG1 PLCG2 PLD1 PLD2 PLD3 PLD4 PLEKHO2 PLPP4 PLPP5 PNP POLR1C POLR1D POLR2E POLR2F POLR2H POLR2K POLR2L POLR3A POLR3B POLR3C POLR3D POLR3E POLR3F POLR3G POLR3GL POLR3H POLR3K PPIA PPIE PPP2CA PPP2CB PPP2R1A PPP2R1B PPP2R5D PPP3CA PPP3CB PPP3R1 PRCP PRDX4 PRDX6 PRG2 PRKACA PRKACB PRKCD PRKCE PRKCQ PRKCSH PRKDC PROS1 PRSS2 PRSS3 PRTN3 PSAP PSEN1 PSMA1 PSMA2 PSMA3 PSMA4 PSMA5 PSMA6 PSMA7 PSMB1 PSMB10 PSMB11 PSMB2 PSMB3 PSMB4 PSMB5 PSMB6 PSMB7 PSMB8 PSMB9 PSMC1 PSMC2 PSMC3 PSMC4 PSMC5 PSMC6 PSMD1 PSMD10 PSMD11 PSMD12 PSMD13 PSMD14 PSMD2 PSMD3 PSMD4 PSMD5 PSMD6 PSMD7 PSMD8 PSMD9 PSME1 PSME2 PSME3 PSME4 PSMF1 PSTPIP1 PTAFR PTGES2 PTK2 PTPN11 PTPN4 PTPN6 PTPRB PTPRC PTPRJ PTPRN2 PTX3 PYCARD PYGB PYGL QPCT QSOX1 RAB10 RAB14 RAB18 RAB24 RAB27A RAB31 RAB37 RAB3A RAB3D RAB44 RAB4B RAB5B RAB5C RAB6A RAB7A RAB9B RAC1 RAF1 RAP1A RAP1B RAP2B RAP2C RASGRP1 RASGRP2 RASGRP4 RBSN RELA RELB RHOA RHOF RHOG RIGI RIPK1 RIPK2 RIPK3 RNASE7 RNASE8 RNASET2 RNF125 RNF135 RNF216 ROCK1 RPS27A RPS6KA1 RPS6KA2 RPS6KA3 RPS6KA5 S100A1 S100A11 S100A9 S100P SAA1 SARM1 SCAMP1 SDCBP SELL SEM1 SERPINA1 SERPINA3 SERPINB1 SERPINB3 SERPINB6 SERPING1 SFTPA1 SFTPA2 SFTPD SHC1 SIGIRR SIGLEC15 SIGLEC9 SIKE1 SIRPA SIRPB1 SKP1 SLC11A1 SLC15A4 SLC27A2 SLC2A3 SLC2A5 SLC44A2 SLCO4C1 SLPI SNAP23 SNAP25 SNAP29 SOCS1 SOS1 SPTAN1 SRC SRP14 STAT6 STBD1 STING1 STK10 STK11IP STOM SUGT1 SURF4 SVIP SYNGR1 TAB1 TAB2 TAB3 TANK TAX1BP1 TBC1D10C TBK1 TCIRG1 TCN1 TEC TICAM1 TICAM2 TIMP2 TIRAP TKFC TLR1 TLR10 TLR2 TLR3 TLR4 TLR5 TLR6 TLR7 TLR9 TMBIM1 TMC6 TMEM179B TMEM63A TMT1A TNFAIP3 TNFAIP6 TNFRSF1B TNIP2 TOLLIP TOM1 TRAF2 TRAF3 TRAF6 TRAPPC1 TREM1 TRIM21 TRIM25 TRIM32 TRIM56 TRPM2 TSPAN14 TUBB TUBB4B TXK TXN TXNDC5 TXNIP UBA3 UBA52 UBA7 UBB UBC UBE2D1 UBE2D2 UBE2D3 UBE2K UBE2L6 UBE2M UBE2N UBE2V1 UBR4 UNC13D UNC93B1 VAMP8 VAPA VAT1 VAV1 VAV2 VAV3 VCL VCP VNN1 VPS35L VRK3 VTN WAS WASF1 WASF2 WASF3 WASL WIPF1 WIPF2 WIPF3 XRCC5 XRCC6 YES1 YPEL5

Column: 41467_2026_75833_MOESM10_ESM.xlsx-Figure_5h-Unnamed_10
Genes (26): APPL1 CASP3 CASP8 CASP9 CD14 CFLAR DAPK1 DAPK2 DAPK3 DCC FADD FAS FASLG LY96 MAGED1 RIPK1 TICAM1 TICAM2 TLR4 TNFRSF10A TNFRSF10B TNFSF10 TRADD TRAF2 UNC5A UNC5B

Column: 41467_2026_75833_MOESM10_ESM.xlsx-Figure_5h-Unnamed_18
Genes (35): ABL1 APOA1 ARHGEF7 ARPC2 BRAF C1QBP CALR CARMIL1 CASS4 CDC42 CIB1 CRK CRKL DMTN DNM2 DOCK1 DOCK5 ENPP2 FGA FGB FGG FLNA HAS2 LIMS1 MYADM NEDD9 NRP1 OLFM4 PREX1 RAC1 RAC3 RREB1 S100A10 TRIOBP UNC13D

Column: 41467_2026_75833_MOESM10_ESM.xlsx-Figure_5h-Unnamed_26
Genes (34): ADAMTS3 ADGRA2 CCBE1 CD63 DAB2IP DCN DLL1 FLT1 FLT3 FLT4 FOXC1 GAB1 HSPB1 JCAD KDR MYO1C NRP1 NRP2 NUS1 PDGFRA PDGFRB PGF PRKD1 PRKD2 PTP4A3 ROBO1 SEMA6A SPRY2 TCF4 VEGFA VEGFB VEGFC VEGFD XDH

Column: 41467_2026_75833_MOESM10_ESM.xlsx-S_Figure_18c-Supplementary_Figure_18c
Genes (204): ACKR3 ACSF3 ADAM11 ADAMTSL4 ADM2 ADM5 ADTRP AIM2 ALDOA ALOX5AP ALPK1 AMN1 AMY2B ANAPC15 ANKMY1 ANKRD22 AOC3 APOE ARSL ARTN BIK BMP6 C17orf100 C1QTNF1 C22orf23 CA14 CAPS CCDC121 CDK18 CERS4 CFAP410 CFAP96 CFB CGNL1 CH25H CHRD CLEC2B CNTNAP3 COL9A2 CORO2B CP CRYGS CSAD CSPG5 CTSH CTSK CXCL16 CYFIP2 CYGB CYP11A1 DBH DBP DDTL DENND2A DHRS3 DNAH11 DRC10 DRC12 EFEMP2 ENPP3 F8A3 FA2H FABP3 FANK1 FCHO1 FHIP1A FN3K FOXO3B GAD1 GDPD3 GLIS3 GMFG GNG2 GOLGA6L9 GP1BA GSDMB H4C3 HDAC9 HES7 HRNR HSD11B1L HSPA1L HSPA6 IFFO1 IFT70B IL1A IL1B INCA1 IP6K3 ISYNA1 IZUMO4 KLF17 KLRC4 KPNA5 KRT15 LDB3 LMF1 LNX1 LRP2BP LRRC23 MAP3K15 MAP3K8 MATN2 METRNL MOXD1 MPPE1 MPZL2 MTMR3 MYO15B NEK8 NFE2 NGF NLGN3 NNAT NOTCH3 NT5M ODAD1 OLAH OPRL1 ORM1 ORM2 PAIP2B PCBP3 PCDHB12 PCDHB8 PCDHGB1 PCED1B PCSK1N PER3 PEX11G PIGL PIGZ PLEKHB1 PLEKHG5 PLIN1 PPFIA4 PPFIBP2 PPP1R14D PROB1 PTCH1 PUS10 PYY QTMAN RAPGEF4 RFX3 RHOF RNF112 RNF125 RNF150 RNF207 RORC SCG5 SEMA4G SERF1B SERPINA5 SH3TC1 SHANK1 SHC2 SLC16A14 SLC22A31 SLC29A4 SLITRK6 SNED1 SPANXA1 SPANXA2 SSPN STX11 TAPBPL TBC1D3D TCAF2 TET1 TFAP2A THAP2 TIAM2 TLE6 TMEM144 TMEM182 TMEM191B TMEM234 TMEM61 TMEM86A TMEM8B TNFAIP8 TNFRSF11A TRIM9 TRPV1 TRPV2 TTLL3 UNC5CL VAMP5 VMAC WDR27 WFDC13 WFDC2 ZEB2 ZNF165 ZNF345 ZNF404 ZNF528 ZNF577 ZNF649 ZNF658 ZNF836 ZNF880

Column: 41467_2026_75833_MOESM10_ESM.xlsx-S_Figure_18c-Unnamed_1
Genes (206): ACKR3 ACSF3 ADAM11 ADAMTSL4 ADM2 ADM5 ADTRP AIM2 ALDOA ALOX5AP ALPK1 AMN1 AMY2B ANAPC15 ANKMY1 ANKRD22 AOC3 APOE ARMCX5-GPRASP2 ARSL ARTN BIK BMP6 C17orf100 C1QTNF1 C22orf23 CA14 CAPS CCDC121 CDK18 CERS4 CFAP410 CFAP96 CFB CGNL1 CH25H CHRD CLEC2B CNTNAP3 COL9A2 CORO2B CP CRYGS CSAD CSPG5 CTSH CTSK CXCL16 CYFIP2 CYGB CYP11A1 DBH DBP DDTL DENND2A DHRS3 DNAH11 DRC10 DRC12 EFEMP2 ENPP3 F8A3 FA2H FABP3 FANK1 FCHO1 FHIP1A FN3K FOXO3B GAD1 GDPD3 GLIS3 GMFG GNG2 GOLGA6L9 GP1BA GSDMB H2AC19 H3C2 H4C3 HDAC9 HES7 HRNR HSD11B1L HSPA1L HSPA6 IFFO1 IL1A IL1B INCA1 IP6K3 ISYNA1 IZUMO4 KLF17 KLRC4 KPNA5 KRT15 LDB3 LMF1 LNX1 LRP2BP LRRC23 MAP3K15 MAP3K8 MATN2 METRNL MOXD1 MPPE1 MPZL2 MTMR3 MYO15B NEK8 NFE2 NGF NLGN3 NNAT NOTCH3 NT5M ODAD1 OLAH OPRL1 ORM1 ORM2 PAIP2B PCBP3 PCDHB12 PCDHB8 PCDHGB1 PCED1B PCSK1N PER3 PEX11G PIGL PIGZ PLEKHB1 PLEKHG5 PLIN1 PPFIA4 PPFIBP2 PPP1R14D PROB1 PTCH1 PUS10 PYY QTMAN RAPGEF4 RFX3 RHOF RNF112 RNF125 RNF150 RNF207 RORC SCG5 SEMA4G SERF1B SERPINA5 SH3TC1 SHANK1 SHC2 SLC16A14 SLC22A31 SLC29A4 SLITRK6 SNED1 SPANXA1 SPANXA2 SSPN STX11 TAPBPL TBC1D3D TCAF2 TET1 TFAP2A THAP2 TIAM2 TLE6 TMEM144 TMEM182 TMEM191B TMEM234 TMEM61 TMEM86A TMEM8B TNFAIP8 TNFRSF11A TRIM9 TRPV1 TRPV2 TTLL3 UNC5CL VAMP5 VMAC WDR27 WFDC13 WFDC2 ZEB2 ZNF165 ZNF345 ZNF404 ZNF528 ZNF577 ZNF649 ZNF658 ZNF836 ZNF880

Column: 41467_2026_75833_MOESM10_ESM.xlsx-S_Figure_19c-Unnamed_22
Genes (167): AARD ABCG2 ACSS1 ADAMTS17 ADAMTS7 ADAMTS9 AKR1C1 ANKRD34A ANKRD35 ANPEP ANXA8 ANXA8L1 APOL3 ASAH2 ATG10 ATOH8 AUNIP BATF BEND6 C1orf50 C5 CAVIN4 CCDC15 CCNE2 CD8A CEP128 CMKLR1 CMKLR2 CMTM1 CPNE7 CRISPLD2 CSF3 CSKMT CST6 DENND2C DEXI DHRS11 DIXDC1 DSEL E2F2 EDN2 ENOX1 ENTPD1 EPHA4 ERAP2 ESCO2 FABP4 FAM222A FAS FMO5 FOLR1 FUT4 FXN GAB3 GAL GAREM1 GAS7 GATA3 GEN1 GFOD1 GJB3 GK5 GNAI1 GYG2 HARBI1 HLA-DMB HPGD ID2 IGFBPL1 IL7R IRX5 KCNIP3 KRT6A LBH LEF1 LEFTY1 LRRC75A MAOB MCC MCIDAS MDFI MICAL3 MICOS10 MMS22L MT1A MTARC1 MUC5AC MYO1F MYZAP NBPF1 NBPF20 NDUFA9 NEDD9 NHSL1 NPR3 PAPLN PBX4 PCBD2 PGC PI3 PIERCE2 PIK3AP1 PLCD4 PLEKHS1 PLIN4 PLPP4 POLR1G PRDM11 PRRG4 PTPMT1 RAB17 RAB9B RAD51C RAD51D RBFA RBM47 RCSD1 RNASEH2B SCARF2 SCN9A SENP8 SETD9 SFXN2 SGPP2 SLC25A45 SLC46A1 SMPDL3B ST3GAL5 STAT5A STON2 SUSD5 SYBU SYNE1 SYTL4 TAGLN TFCP2L1 THRB THTPA TIPE3 TLR2 TLR4 TMEM255B TMEM81 TMPPE TNFRSF1B TPPP TRIM62 TRIML2 TYW1B U2AF1 UBE2D4 VDR WDR7 WNK3 ZGRF1 ZNF124 ZNF283 ZNF407 ZNF552 ZNF704 ZNF75A ZNF771 ZNF778 ZNF782 ZNF81 ZNF850 ZYG11A

Column: 41467_2026_75833_MOESM10_ESM.xlsx-S_Figure_21c-Unnamed_2
Genes (596): AAAS ABCE1 ADAM17 ADAR AGER AIP AKT1 ALOX15 ALOX5 ANXA1 ANXA2 APP ARF1 ARIH1 ATF1 ATF2 B2M BATF BCL2 BCL2L1 BCL6 BIRC2 BIRC3 BIRC5 BLNK BOLA2 BOLA2B BRWD1 BST2 BTRC CAMK2A CAMK2B CAMK2D CAMK2G CANX CAPZA1 CASP1 CASP3 CBL CCL19 CCL2 CCL20 CCL22 CCL3L3 CCL5 CCND1 CCR1 CCR2 CCR5 CD27 CD36 CD4 CD40 CD44 CD70 CD80 CDC42 CDKN1A CEBPD CFL1 CHUK CIITA CISH CLCF1 CNN2 CNTF CNTFR COL1A2 CREB1 CRK CRKL CRLF1 CRLF2 CSF1 CSF1R CSF2 CSF2RA CSF2RB CSF3 CSF3R CSH1 CTF1 CUL1 CXCL1 CXCL10 CXCL2 CXCL8 DHX9 DUSP3 DUSP4 DUSP6 DUSP7 EBI3 EDA EDAR EGR1 EIF2AK2 EIF4A1 EIF4A2 EIF4A3 EIF4E EIF4E2 EIF4E3 EIF4G1 EIF4G2 EIF4G3 ELK1 F13A1 FASLG FBXW11 FCGR1A FGF2 FLNB FLT3 FLT3LG FN1 FOS FOXO1 FOXO3 FPR1 FSCN1 FYN GAB2 GATA3 GBP1 GBP2 GBP3 GBP4 GBP5 GBP6 GRB2 GSTA2 GSTO1 H3C1 H3C10 H3C12 H3C13 H3C14 H3C15 H3C8 HAVCR2 HERC5 HIF1A HMGB1 HMOX1 HNRNPA2B1 HNRNPDL HNRNPF HSP90AA1 HSP90B1 HSPA8 HSPA9 ICAM1 IFI27 IFI30 IFI35 IFI6 IFIT1 IFIT2 IFIT3 IFITM1 IFITM2 IFITM3 IFNAR1 IFNAR2 IFNGR1 IFNGR2 IFNL1 IFNL2 IFNL3 IFNLR1 IKBKB IKBKG IL10 IL10RB IL11 IL11RA IL12A IL12B IL12RB1 IL12RB2 IL13 IL13RA1 IL13RA2 IL15 IL15RA IL16 IL17C IL17RA IL17RB IL17RC IL17RE IL18 IL18BP IL18R1 IL1A IL1B IL1R1 IL1R2 IL1RAP IL1RAPL1 IL1RN IL20RA IL20RB IL21R IL22 IL22RA1 IL23A IL24 IL26 IL27RA IL2RB IL2RG IL3 IL31RA IL32 IL33R IL34 IL36A IL36B IL36G IL36R IL36RN IL37 IL3RA IL4 IL4R IL5 IL5RA IL6 IL6R IL6ST IL7 IL7R INPP5D INPPL1 IP6K2 IRAK1 IRAK2 IRAK3 IRAK4 IRF1 IRF2 IRF3 IRF4 IRF5 IRF6 IRF7 IRF9 IRS1 IRS2 ISG15 ISG20 ITGAM ITGAX ITGB1 ITGB2 JAK1 JAK2 JAK3 JUN JUNB KPNA1 KPNA2 KPNA3 KPNA4 KPNA5 KPNA7 KPNB1 LAMA5 LBP LCK LCN2 LCP1 LGALS9 LIF LIFR LMNB1 LTA LTB LTBR LYN MAOA MAP2K1 MAP2K3 MAP2K4 MAP2K6 MAP2K7 MAP3K14 MAP3K3 MAP3K7 MAP3K8 MAPK1 MAPK10 MAPK11 MAPK14 MAPK3 MAPK7 MAPK8 MAPK9 MAPKAPK2 MAPKAPK3 MCL1 MEF2A MEF2C MID1 MIF MMP1 MMP2 MMP3 MMP9 MSN MT2A MUC1 MX1 MX2 MYC MYD88 NCAM1 NDC1 NEDD4 NFKB1 NFKB2 NFKBIA NFKBIB NKIRAS1 NKIRAS2 NOD1 NOD2 NOS2 NUP107 NUP133 NUP153 NUP155 NUP160 NUP188 NUP205 NUP210 NUP214 NUP35 NUP37 NUP42 NUP43 NUP50 NUP54 NUP58 NUP62 NUP85 NUP88 NUP93 NUP98 OAS1 OAS2 OAS3 OASL OPRD1 OSM OSMR P4HB PAK2 PDCD4 PELI1 PELI2 PELI3 PIAS1 PIK3CA PIK3CB PIK3CD PIK3R1 PIK3R2 PIK3R3 PIM1 PIN1 PITPNA PLCG1 PML POM121 POU2F1 PPIA PPM1B PPP2CA PPP2CB PPP2R1A PPP2R1B PPP2R5D PRKACA PRKCD PRLR PRTN3 PSMA1 PSMA2 PSMA3 PSMA4 PSMA5 PSMA6 PSMA7 PSMB1 PSMB10 PSMB11 PSMB2 PSMB3 PSMB4 PSMB5 PSMB6 PSMB7 PSMB8 PSMB9 PSMC1 PSMC2 PSMC3 PSMC4 PSMC5 PSMC6 PSMD1 PSMD10 PSMD11 PSMD12 PSMD13 PSMD14 PSMD2 PSMD3 PSMD4 PSMD5 PSMD6 PSMD7 PSMD8 PSMD9 PSME1 PSME2 PSME3 PSME4 PSMF1 PTAFR PTGS2 PTK2B PTPN1 PTPN11 PTPN12 PTPN13 PTPN14 PTPN18 PTPN2 PTPN20 PTPN23 PTPN4 PTPN5 PTPN6 PTPN7 PTPN9 PTPRZ1 RAE1 RAG1 RAG2 RALA RANBP2 RAP1B RAPGEF1 RBX1 RELA RELB RHOU RIGI RIPK2 RNASEL RORA RORC RPLP0 RPS27A RPS6KA1 RPS6KA2 RPS6KA3 RPS6KA5 RSAD2 S1PR1 SAA1 SAMHD1 SDC1 SEH1L SEM1 SERPINB2 SH2B1 SHC1 SIGIRR SKP1 SMAD3 SMARCA4 SNAP25 SNRPA1 SOCS1 SOCS2 SOCS3 SOCS5 SOD1 SOS1 SOS2 SOX2 SP100 SQSTM1 STAT1 STAT2 STAT3 STAT4 STAT5A STAT5B STAT6 STX1A STX3 STX4 STXBP2 SUMO1 TAB1 TAB2 TAB3 TALDO1 TBK1 TCP1 TEC TGFB1 TIMP1 TNF TNFRSF11A TNFRSF11B TNFRSF12A TNFRSF13B TNFRSF13C TNFRSF14 TNFRSF17 TNFRSF18 TNFRSF1A TNFRSF1B TNFRSF25 TNFRSF4 TNFRSF8 TNFRSF9 TNFSF11 TNFSF12 TNFSF13 TNFSF13B TNFSF14 TNFSF15 TNFSF18 TNFSF4 TNFSF8 TNFSF9 TNIP2 TOLLIP TP53 TPR TRAF2 TRAF3 TRAF6 TRIM10 TRIM14 TRIM17 TRIM2 TRIM21 TRIM22 TRIM25 TRIM26 TRIM29 TRIM3 TRIM31 TRIM34 TRIM35 TRIM38 TRIM45 TRIM46 TRIM5 TRIM6 TRIM62 TRIM68 TRIM8 TXLNA TYK2 UBA3 UBA52 UBA7 UBB UBC UBE2E1 UBE2L6 UBE2M UBE2N UBE2V1 USP18 VAMP2 VAMP7 VAV1 VCAM1 VEGFA VIM VRK3 XAF1 YES1 YWHAZ ZEB1

Column: 41467_2026_75833_MOESM10_ESM.xlsx-S_Figure_21c-Unnamed_10
Genes (1714): A1BG AAAS ABCA13 ABCE1 ABI1 ABI2 ABL1 ACAA1 ACLY ACP3 ACTB ACTG1 ACTR10 ACTR1A ACTR1B ACTR2 ACTR3 ADA2 ADAM10 ADAM17 ADAM8 ADAR ADGRE5 ADGRG3 AGA AGER AGL AGPAT2 AHCYL1 AHSG AIM2 AIP AKT1 AKT2 AKT3 ALAD ALDH3B1 ALDOA ALDOC ALOX15 ALOX5 AMPD3 ANAPC1 ANAPC10 ANAPC11 ANAPC13 ANAPC2 ANAPC4 ANAPC5 ANAPC7 ANO6 ANPEP ANXA1 ANXA2 AP1B1 AP1G1 AP1M1 AP1M2 AP1S1 AP1S2 AP1S3 AP2A1 AP2A2 AP2B1 AP2M1 AP2S1 APAF1 APEH APOB APP APRT AREL1 ARF1 ARG1 ARHGAP45 ARHGAP9 ARIH1 ARIH2 ARL8A ARMC8 ARPC1A ARPC1B ARPC2 ARPC3 ARPC4 ARPC5 ARSA ARSB ART1 ASAH1 ASB1 ASB12 ASB13 ASB14 ASB16 ASB2 ASB4 ASB5 ASB6 ASB7 ASB8 ASB9 ATAD3B ATF1 ATF2 ATG12 ATG5 ATG7 ATOX1 ATP11A ATP11B ATP6AP2 ATP6V0A1 ATP6V0A2 ATP6V0A4 ATP6V0B ATP6V0C ATP6V0D1 ATP6V0D2 ATP6V0E1 ATP6V0E2 ATP6V1A ATP6V1B1 ATP6V1B2 ATP6V1C1 ATP6V1C2 ATP6V1D ATP6V1E1 ATP6V1E2 ATP6V1F ATP6V1G1 ATP6V1G2 ATP6V1G3 ATP6V1H ATP7A ATP8A1 ATP8B4 AZU1 B2M B4GALT1 BAIAP2 BATF BCAP31 BCL10 BCL2 BCL2L1 BCL6 BIN2 BIRC2 BIRC3 BIRC5 BLK BLMH BLNK BOLA2 BOLA2B BPI BPIFB2 BRI3 BRK1 BRWD1 BST1 BST2 BTBD1 BTBD6 BTK BTLA BTN1A1 BTN2A1 BTN2A2 BTN3A1 BTN3A2 BTN3A3 BTNL2 BTNL8 BTNL9 BTRC C1R C1S C1orf35 C2 C3 C3AR1 C4A C4B C4BPA C4BPB C5 C5AR1 C5AR2 C6 C6orf120 C7 C8G C9 CAB39 CALM1 CALML5 CALR CAMK2A CAMK2B CAMK2D CAMK2G CAMP CAND1 CANT1 CANX CAP1 CAPN1 CAPZA1 CAPZA2 CAPZB CARD11 CARD9 CASP1 CASP10 CASP2 CASP3 CASP4 CASP8 CASP9 CAT CBL CBLB CCL17 CCL19 CCL2 CCL20 CCL22 CCL3L3 CCL5 CCND1 CCNF CCR1 CCR2 CCR5 CCT2 CCT8 CD101 CD14 CD160 CD177 CD180 CD1D CD200 CD200R1 CD207 CD22 CD226 CD247 CD27 CD274 CD28 CD300A CD300C CD300LB CD300LD CD300LF CD300LG CD33 CD34 CD36 CD3D CD3E CD4 CD40 CD44 CD46 CD47 CD53 CD55 CD58 CD59 CD63 CD68 CD70 CD74 CD79A CD79B CD80 CD81 CD8A CD8B CD96 CD99 CDA CDC16 CDC20 CDC23 CDC26 CDC27 CDC34 CDC42 CDC50A CDH1 CDK13 CDKN1A CEACAM1 CEACAM6 CEBPD CENPE CEP290 CFB CFD CFH CFHR1 CFHR3 CFHR4 CFI CFL1 CFP CGAS CHGA CHI3L1 CHRNB4 CHUK CIITA CISH CKAP4 CLCF1 CLEC2B CLEC2D CLEC4G CLEC5A CLTA CLTC CLU CMTM6 CNN2 CNPY3 CNTF CNTFR COL17A1 COL1A1 COL1A2 COL2A1 COL3A1 COLEC10 COLEC11 COLEC12 COMMD3 COMMD9 COPB1 COTL1 CPB2 CPN2 CPNE1 CPNE3 CPPED1 CR2 CRACR2A CRCP CREB1 CREBBP CREG1 CRISP3 CRISPLD2 CRK CRKL CRLF1 CRLF2 CRTAM CSF1 CSF1R CSF2 CSF2RA CSF2RB CSF3 CSF3R CSH1 CSK CSNK2B CST3 CSTB CTF1 CTLA4 CTNNB1 CTSA CTSB CTSC CTSD CTSE CTSF CTSH CTSK CTSL CTSO CTSS CTSV CTSZ CUL1 CUL2 CUL3 CUL5 CUL7 CXADR CXCL1 CXCL10 CXCL2 CXCL8 CYB5R3 CYBA CYBB CYFIP1 CYFIP2 CYLD CYSTM1 DAPP1 DBNL DCAF1 DCTN1 DCTN2 DCTN3 DCTN4 DCTN5 DCTN6 DDOST DDX3X DDX41 DEFB1 DEFB108B DEGS1 DERA DET1 DGAT1 DHX36 DHX58 DHX9 DIAPH1 DNAJC13 DNAJC3 DNAJC5 DNASE1L1 DNM1 DNM2 DNM3 DOCK1 DOCK2 DOK3 DPP7 DSC1 DSG1 DSN1 DSP DTX3L DTX4 DUSP3 DUSP4 DUSP6 DUSP7 DYNC1H1 DYNC1I1 DYNC1I2 DYNC1LI1 DYNC1LI2 DYNLL1 DYNLL2 DYNLT1 DZIP3 EBI3 ECSIT EDA EDAR EEA1 EEF1A1 EEF2 EGR1 EIF2AK2 EIF4A1 EIF4A2 EIF4A3 EIF4E EIF4E2 EIF4E3 EIF4G1 EIF4G2 EIF4G3 ELANE ELK1 ELMO2 ELOB ELOC ENAH ENPP4 EP300 EPX ERAP1 ERAP2 ERP44 EVL F13A1 F2 FABP5 FADD FAF2 FASLG FBXL12 FBXL13 FBXL14 FBXL15 FBXL16 FBXL18 FBXL19 FBXL20 FBXL22 FBXL3 FBXL4 FBXL5 FBXL7 FBXL8 FBXO10 FBXO11 FBXO15 FBXO17 FBXO2 FBXO21 FBXO22 FBXO27 FBXO30 FBXO31 FBXO32 FBXO4 FBXO41 FBXO44 FBXO6 FBXO7 FBXO9 FBXW10 FBXW11 FBXW12 FBXW2 FBXW4 FBXW5 FBXW7 FBXW8 FBXW9 FCER1G FCGR1A FCGR2A FCGR2B FCGR3A FCGR3B FCN3 FGA FGB FGF2 FGG FGL2 FGR FKBP1A FLG2 FLNB FLT3 FLT3LG FN1 FOLR3 FOS FOXO1 FOXO3 FPR1 FPR2 FRK FRMPD3 FSCN1 FTH1 FTL FUCA1 FUCA2 FYB1 FYN FZR1 GAA GAB2 GALNS GAN GATA3 GBP1 GBP2 GBP3 GBP4 GBP5 GBP6 GCA GDI2 GGH GHDC GLA GLB1 GLIPR1 GLMN GM2A GMFG GNLY GNS GOLGA7 GPI GPR84 GRAP2 GRB2 GRN GSDMD GSN GSTA2 GSTO1 GSTP1 GUSB GYG1 GZMM H3C1 H3C10 H3C12 H3C13 H3C14 H3C15 H3C8 HACE1 HAVCR2 HCST HEBP2 HECTD1 HECTD2 HECTD3 HECW2 HERC1 HERC2 HERC3 HERC4 HERC5 HERC6 HEXB HGSNAT HIF1A HK3 HMGB1 HMOX1 HMOX2 HNRNPA2B1 HNRNPDL HNRNPF HP HPSE HRAS HRNR HSP90AA1 HSP90AB1 HSP90B1 HSPA1A HSPA1B HSPA5 HSPA6 HSPA8 HSPA9 HUWE1 HVCN1 ICAM1 ICAM2 ICAM3 ICAM5 ICOS ICOSLG IDH1 IFI16 IFI27 IFI30 IFI35 IFI6 IFIH1 IFIT1 IFIT2 IFIT3 IFITM1 IFITM2 IFITM3 IFNAR1 IFNAR2 IFNGR1 IFNGR2 IFNL1 IFNL2 IFNL3 IFNLR1 IGF2R IKBKB IKBKE IKBKG IL10 IL10RB IL11 IL11RA IL12A IL12B IL12RB1 IL12RB2 IL13 IL13RA1 IL13RA2 IL15 IL15RA IL16 IL17C IL17RA IL17RB IL17RC IL17RE IL18 IL18BP IL18R1 IL1A IL1B IL1R1 IL1R2 IL1RAP IL1RAPL1 IL1RN IL20RA IL20RB IL21R IL22 IL22RA1 IL23A IL24 IL26 IL27RA IL2RB IL2RG IL3 IL31RA IL32 IL33R IL34 IL36A IL36B IL36G IL36R IL36RN IL37 IL3RA IL4 IL4R IL5 IL5RA IL6 IL6R IL6ST IL7 IL7R ILF2 IMPDH1 IMPDH2 INPP5D INPPL1 IP6K2 IQGAP1 IQGAP2 IRAG2 IRAK1 IRAK2 IRAK3 IRAK4 IRF1 IRF2 IRF3 IRF4 IRF5 IRF6 IRF7 IRF9 IRS1 IRS2 ISG15 ISG20 IST1 ITCH ITGA4 ITGAL ITGAM ITGAV ITGAX ITGB1 ITGB2 ITGB5 ITGB7 ITK ITLN1 ITPR1 ITPR2 ITPR3 JAK1 JAK2 JAK3 JUN JUNB JUP KBTBD6 KBTBD7 KBTBD8 KCMF1 KCNAB2 KCTD6 KCTD7 KEAP1 KIF11 KIF15 KIF18A KIF20A KIF22 KIF23 KIF26A KIF2A KIF2C KIF3A KIF3B KIF3C KIF4A KIF4B KIF5A KIF5B KIFAP3 KLC1 KLC2 KLC3 KLC4 KLHL11 KLHL13 KLHL2 KLHL20 KLHL21 KLHL22 KLHL25 KLHL3 KLHL41 KLHL42 KLHL5 KLRC1 KLRC2 KLRD1 KLRG1 KLRK1 KPNA1 KPNA2 KPNA3 KPNA4 KPNA5 KPNA7 KPNB1 KRAS KRT1 LAG3 LAIR1 LAIR2 LAMA5 LAMP1 LAMP2 LAMTOR1 LAMTOR2 LAMTOR3 LAT LAT2 LBP LCK LCN2 LCP1 LEAP2 LGALS3 LGALS9 LGMN LIF LIFR LILRA2 LILRA6 LILRB1 LILRB3 LILRB5 LIMK1 LMNB1 LMO7 LNPEP LNX1 LONRF1 LPCAT1 LRG1 LRR1 LRRC41 LRRC7 LRRFIP1 LRSAM1 LTA LTA4H LTB LTBR LTF LTN1 LY96 LYN LYZ MADCAM1 MAGT1 MALT1 MAN2B1 MANBA MAOA MAP2K1 MAP2K3 MAP2K4 MAP2K6 MAP2K7 MAP3K1 MAP3K14 MAP3K3 MAP3K7 MAP3K8 MAPK1 MAPK10 MAPK11 MAPK12 MAPK13 MAPK14 MAPK3 MAPK7 MAPK8 MAPK9 MAPKAP1 MAPKAPK2 MAPKAPK3 MASP1 MASP2 MAVS MBL2 MCEMP1 MCL1 MEF2A MEF2C MEFV MEX3C MGAM MGRN1 MGST1 MIB2 MICB MID1 MIF MKRN1 MLEC MLST8 MME MMP1 MMP2 MMP25 MMP3 MMP9 MOSPD2 MPO MRC1 MRC2 MRE11 MSN MT2A MTOR MUC1 MUC12 MUC13 MUC16 MUC20 MUC3A MUC4 MUC5AC MUC5B MUC6 MVP MX1 MX2 MYC MYD88 MYH2 MYH9 MYLIP MYO10 MYO1C MYO5A MYO9B NAPRT NBEAL2 NCAM1 NCF1 NCF2 NCF4 NCK1 NCKAP1 NCKAP1L NCKIPSD NCR3LG1 NCSTN NDC1 NDUFC2 NECTIN2 NEDD4 NEDD4L NEU1 NF2 NFAM1 NFASC NFATC1 NFATC2 NFATC3 NFKB1 NFKB2 NFKBIA NFKBIB NFKBIE NHLRC3 NIT2 NKIRAS1 NKIRAS2 NLRC3 NLRC4 NLRC5 NLRP1 NLRP3 NLRX1 NME2 NOD1 NOD2 NOS2 NOS3 NPC2 NPDC1 NPEPPS NRAS NUP107 NUP133 NUP153 NUP155 NUP160 NUP188 NUP205 NUP210 NUP214 NUP35 NUP37 NUP42 NUP43 NUP50 NUP54 NUP58 NUP62 NUP85 NUP88 NUP93 NUP98 OAS1 OAS2 OAS3 OASL OLFM4 OPRD1 ORAI1 ORAI2 ORM1 ORM2 ORMDL3 OSBPL1A OSCAR OSM OSMR OSTF1 OTUD5 P2RX1 P2RX7 P4HB PA2G4 PADI2 PAFAH1B2 PAG1 PAK1 PAK2 PAK3 PANX1 PCBP2 PDAP1 PDCD1 PDCD1LG2 PDCD4 PDIA3 PDPK1 PDXK PDZD11 PELI1 PELI2 PELI3 PFKL PGAM1 PGLYRP1 PGM1 PGM2 PGRMC1 PI3 PIANP PIAS1 PIGR PIK3AP1 PIK3C3 PIK3CA PIK3CB PIK3CD PIK3R1 PIK3R2 PIK3R3 PIK3R4 PILRA PILRB PIM1 PIN1 PITPNA PJA1 PJA2 PKM PKP1 PLA2G2A PLA2G6 PLAC8 PLAU PLAUR PLCG1 PLCG2 PLD1 PLD2 PLD3 PLD4 PLEKHO2 PLPP4 PLPP5 PML PNP POLR1C POLR1D POLR2E POLR2F POLR2H POLR2K POLR2L POLR3A POLR3B POLR3C POLR3D POLR3E POLR3F POLR3G POLR3GL POLR3H POLR3K POM121 POU2F1 PPIA PPIE PPL PPM1B PPP2CA PPP2CB PPP2R1A PPP2R1B PPP2R5A PPP2R5B PPP2R5C PPP2R5D PPP2R5E PPP3CA PPP3CB PPP3R1 PRCP PRDX4 PRDX6 PRG2 PRKACA PRKACB PRKCD PRKCE PRKCQ PRKCSH PRKDC PRKG1 PRKN PRLR PROS1 PRR5 PRSS2 PRSS3 PRTN3 PSAP PSEN1 PSMA1 PSMA2 PSMA3 PSMA4 PSMA5 PSMA6 PSMA7 PSMB1 PSMB10 PSMB11 PSMB2 PSMB3 PSMB4 PSMB5 PSMB6 PSMB7 PSMB8 PSMB9 PSMC1 PSMC2 PSMC3 PSMC4 PSMC5 PSMC6 PSMD1 PSMD10 PSMD11 PSMD12 PSMD13 PSMD14 PSMD2 PSMD3 PSMD4 PSMD5 PSMD6 PSMD7 PSMD8 PSMD9 PSME1 PSME2 PSME3 PSME4 PSMF1 PSTPIP1 PTAFR PTEN PTGES2 PTGS2 PTK2 PTK2B PTPN1 PTPN11 PTPN12 PTPN13 PTPN14 PTPN18 PTPN2 PTPN20 PTPN22 PTPN23 PTPN4 PTPN5 PTPN6 PTPN7 PTPN9 PTPRB PTPRC PTPRJ PTPRN2 PTPRZ1 PTX3 PVR PYCARD PYGB PYGL QPCT QSOX1 RAB10 RAB14 RAB18 RAB24 RAB27A RAB31 RAB37 RAB3A RAB3D RAB44 RAB4B RAB5B RAB5C RAB6A RAB7A RAB9B RAC1 RACGAP1 RAE1 RAET1E RAF1 RAG1 RAG2 RALA RANBP2 RAP1A RAP1B RAP1GAP RAP1GAP2 RAP2B RAP2C RAPGEF1 RAPGEF3 RAPGEF4 RASGRP1 RASGRP2 RASGRP3 RASGRP4 RBBP6 RBCK1 RBSN RBX1 RCHY1 REL RELA RELB RHOA RHOF RHOG RHOU RICTOR RIGI RILP RIPK1 RIPK2 RIPK3 RLIM RNASE7 RNASE8 RNASEL RNASET2 RNF111 RNF114 RNF115 RNF123 RNF125 RNF126 RNF130 RNF135 RNF138 RNF14 RNF144B RNF182 RNF19A RNF19B RNF213 RNF216 RNF217 RNF220 RNF25 RNF34 RNF4 RNF41 RNF6 RNF7 ROCK1 RORA RORC RPLP0 RPS27A RPS6KA1 RPS6KA2 RPS6KA3 RPS6KA5 RSAD2 S100A1 S100A11 S100A9 S100P S1PR1 SAA1 SAMHD1 SAR1B SARM1 SCAMP1 SDC1 SDCBP SEC13 SEC22B SEC23A SEC24A SEC24B SEC24C SEC24D SEC31A SEC61A1 SEC61A2 SEC61B SEC61G SEH1L SELL SEM1 SERPINA1 SERPINA3 SERPINB1 SERPINB2 SERPINB3 SERPINB6 SERPING1 SFTPA1 SFTPA2 SFTPD SH2B1 SH2D1B SH3KBP1 SH3RF1 SHC1 SIAH1 SIAH2 SIGIRR SIGLEC1 SIGLEC10 SIGLEC11 SIGLEC15 SIGLEC9 SIKE1 SIPA1 SIRPA SIRPB1 SKP1 SKP2 SLAMF7 SLC11A1 SLC15A4 SLC27A2 SLC2A3 SLC2A5 SLC44A2 SLCO4C1 SLPI SMAD3 SMARCA4 SMURF1 SMURF2 SNAP23 SNAP25 SNAP29 SNRPA1 SOCS1 SOCS2 SOCS3 SOCS5 SOD1 SOS1 SOS2 SOX2 SP100 SPSB1 SPSB2 SPTAN1 SPTBN2 SQSTM1 SRC SRMS SRP14 STAT1 STAT2 STAT3 STAT4 STAT5A STAT5B STAT6 STBD1 STIM1 STING1 STK10 STK11IP STOM STUB1 STX1A STX3 STX4 STXBP2 SUGT1 SUMO1 SURF4 SVIP SYNGR1 TAB1 TAB2 TAB3 TALDO1 TANK TAP1 TAP2 TAPBP TAX1BP1 TBC1D10C TBK1 TCIRG1 TCN1 TCP1 TEC TGFB1 THEM4 THOP1 TICAM1 TICAM2 TIMP1 TIMP2 TIRAP TKFC TLR1 TLR10 TLR2 TLR3 TLR4 TLR5 TLR6 TLR7 TLR9 TMBIM1 TMC6 TMEM179B TMEM63A TMT1A TNF TNFAIP3 TNFAIP6 TNFRSF11A TNFRSF11B TNFRSF12A TNFRSF13B TNFRSF13C TNFRSF14 TNFRSF17 TNFRSF18 TNFRSF1A TNFRSF1B TNFRSF25 TNFRSF4 TNFRSF8 TNFRSF9 TNFSF11 TNFSF12 TNFSF13 TNFSF13B TNFSF14 TNFSF15 TNFSF18 TNFSF4 TNFSF8 TNFSF9 TNIP2 TOLLIP TOM1 TP53 TPP2 TPR TRAF2 TRAF3 TRAF6 TRAF7 TRAIP TRAPPC1 TREM1 TRIB3 TRIM10 TRIM11 TRIM14 TRIM17 TRIM2 TRIM21 TRIM22 TRIM25 TRIM26 TRIM29 TRIM3 TRIM31 TRIM32 TRIM34 TRIM35 TRIM36 TRIM37 TRIM38 TRIM39 TRIM4 TRIM41 TRIM45 TRIM46 TRIM5 TRIM50 TRIM56 TRIM6 TRIM62 TRIM63 TRIM68 TRIM69 TRIM71 TRIM8 TRIM9 TRIP12 TRPC1 TRPM2 TSPAN14 TUBA1A TUBA1B TUBA1C TUBA3D TUBA3E TUBA4A TUBA4B TUBA8 TUBAL3 TUBB TUBB1 TUBB2A TUBB2B TUBB3 TUBB4A TUBB4B TUBB6 TUBB8 TXK TXLNA TXN TXNDC5 TXNIP TYK2 UBA1 UBA3 UBA5 UBA52 UBA6 UBA7 UBAC1 UBB UBC UBE2A UBE2B UBE2C UBE2D1 UBE2D2 UBE2D3 UBE2D4 UBE2E1 UBE2E2 UBE2E3 UBE2F UBE2G1 UBE2G2 UBE2H UBE2J1 UBE2J2 UBE2K UBE2L3 UBE2L6 UBE2M UBE2N UBE2O UBE2Q1 UBE2Q2 UBE2R2 UBE2S UBE2U UBE2V1 UBE2V2 UBE2W UBE2Z UBE3A UBE3B UBE3C UBE3D UBE4A UBOX5 UBR1 UBR2 UBR4 UFL1 ULBP1 ULBP3 UNC13D UNC93B1 UNKL USP18 VAMP2 VAMP3 VAMP7 VAMP8 VAPA VASP VAT1 VAV1 VAV2 VAV3 VCAM1 VCL VCP VEGFA VHL VIM VNN1 VPS35L VRK3 VTN WAS WASF1 WASF2 WASF3 WASL WIPF1 WIPF2 WIPF3 WSB1 WWP1 XAF1 XDH XRCC5 XRCC6 YES1 YPEL5 YWHAB YWHAZ ZAP70 ZBTB16 ZEB1 ZNRF1 ZNRF2

Column: 41467_2026_75833_MOESM10_ESM.xlsx-S_Figure_21c-Unnamed_18
Genes (415): AGER AIP AKT1 ALOX15 ALOX5 ANXA1 ANXA2 APP ARF1 ATF1 ATF2 BATF BCL2 BCL2L1 BCL6 BIRC5 BLNK BOLA2 BOLA2B BRWD1 BTRC CANX CAPZA1 CASP1 CASP3 CBL CCL19 CCL2 CCL20 CCL22 CCL3L3 CCL5 CCND1 CCR1 CCR2 CCR5 CD36 CD4 CD80 CDC42 CDKN1A CEBPD CFL1 CHUK CISH CLCF1 CNN2 CNTF CNTFR COL1A2 CREB1 CRK CRKL CRLF1 CRLF2 CSF1 CSF1R CSF2 CSF2RA CSF2RB CSF3 CSF3R CTF1 CUL1 CXCL1 CXCL10 CXCL2 CXCL8 DHX9 DUSP3 DUSP4 DUSP6 DUSP7 EBI3 ELK1 F13A1 FASLG FBXW11 FGF2 FLT3 FLT3LG FN1 FOS FOXO1 FOXO3 FPR1 FSCN1 FYN GAB2 GATA3 GRB2 GSTA2 GSTO1 H3C1 H3C10 H3C12 H3C13 H3C14 H3C15 H3C8 HAVCR2 HIF1A HMGB1 HMOX1 HNRNPA2B1 HNRNPDL HNRNPF HSP90AA1 HSP90B1 HSPA8 HSPA9 ICAM1 IFNL1 IFNL2 IFNL3 IFNLR1 IKBKB IKBKG IL10 IL10RB IL11 IL11RA IL12A IL12B IL12RB1 IL12RB2 IL13 IL13RA1 IL13RA2 IL15 IL15RA IL16 IL17C IL17RA IL17RB IL17RC IL17RE IL18 IL18BP IL18R1 IL1A IL1B IL1R1 IL1R2 IL1RAP IL1RAPL1 IL1RN IL20RA IL20RB IL21R IL22 IL22RA1 IL23A IL24 IL26 IL27RA IL2RB IL2RG IL3 IL31RA IL32 IL33R IL34 IL36A IL36B IL36G IL36R IL36RN IL37 IL3RA IL4 IL4R IL5 IL5RA IL6 IL6R IL6ST IL7 IL7R INPP5D INPPL1 IRAK1 IRAK2 IRAK3 IRAK4 IRF4 IRS1 IRS2 ITGAM ITGAX ITGB1 ITGB2 JAK1 JAK2 JAK3 JUN JUNB LAMA5 LBP LCK LCN2 LCP1 LGALS9 LIF LIFR LMNB1 LYN MAOA MAP2K1 MAP2K3 MAP2K4 MAP2K6 MAP2K7 MAP3K3 MAP3K7 MAP3K8 MAPK1 MAPK10 MAPK11 MAPK14 MAPK3 MAPK7 MAPK8 MAPK9 MAPKAPK2 MAPKAPK3 MCL1 MEF2A MEF2C MIF MMP1 MMP2 MMP3 MMP9 MSN MUC1 MYC MYD88 NFKB1 NFKB2 NFKBIA NFKBIB NKIRAS1 NKIRAS2 NOD1 NOD2 NOS2 OPRD1 OSM OSMR P4HB PAK2 PDCD4 PELI1 PELI2 PELI3 PIK3CA PIK3CB PIK3CD PIK3R1 PIK3R2 PIK3R3 PIM1 PITPNA POU2F1 PPIA PPP2CA PPP2CB PPP2R1A PPP2R1B PPP2R5D PRKACA PRTN3 PSMA1 PSMA2 PSMA3 PSMA4 PSMA5 PSMA6 PSMA7 PSMB1 PSMB10 PSMB11 PSMB2 PSMB3 PSMB4 PSMB5 PSMB6 PSMB7 PSMB8 PSMB9 PSMC1 PSMC2 PSMC3 PSMC4 PSMC5 PSMC6 PSMD1 PSMD10 PSMD11 PSMD12 PSMD13 PSMD14 PSMD2 PSMD3 PSMD4 PSMD5 PSMD6 PSMD7 PSMD8 PSMD9 PSME1 PSME2 PSME3 PSME4 PSMF1 PTAFR PTGS2 PTK2B PTPN11 PTPN12 PTPN13 PTPN14 PTPN18 PTPN2 PTPN20 PTPN23 PTPN4 PTPN5 PTPN6 PTPN7 PTPN9 PTPRZ1 RAG1 RAG2 RALA RAP1B RAPGEF1 RBX1 RELA RHOU RIPK2 RORA RORC RPLP0 RPS27A RPS6KA1 RPS6KA2 RPS6KA3 RPS6KA5 S1PR1 SAA1 SDC1 SEM1 SERPINB2 SHC1 SIGIRR SKP1 SMAD3 SMARCA4 SNAP25 SNRPA1 SOCS1 SOCS2 SOCS3 SOCS5 SOD1 SOS1 SOS2 SOX2 SQSTM1 STAT1 STAT2 STAT3 STAT4 STAT5A STAT5B STAT6 STX1A STX3 STX4 STXBP2 TAB1 TAB2 TAB3 TALDO1 TBK1 TCP1 TEC TGFB1 TIMP1 TNF TNFRSF1A TNFRSF1B TNIP2 TOLLIP TP53 TRAF6 TXLNA TYK2 UBA52 UBB UBC UBE2N UBE2V1 VAMP2 VAMP7 VAV1 VCAM1 VEGFA VIM VRK3 YES1 YWHAZ ZEB1
